Paper: PMC5850051
Source: Rummagene, which extracts columns of genes from supplementary tables. Genes are given as human symbols even where the study used another organism, and not in the table's order.

Column: Table_2.DOCX-0-Primary_antibodies
Caption: device (CCD) camera. All antibodies utilized in this study were listed in Supplementary Table **S2**  Click here for additional data file
Genes (5): CYP2E1, NR1H4, ABCB11, CYP8B1, SLC10A1

Column: Table_1.DOCX-0-Gene
Caption: quality-inspected by Invitrogen Biotechnology (Shanghai, China) and their sequences were listed in Supplementary Table **S1**  Click here for additional data file
Genes (18): SOD1, IL6, SLC10A1, HMGCS1, GPX4, SOD2, GPX1, NR1H4, CYP8B1, ABCC3, SLCO1B1, CYP7A1, CYP27A1, GAPDH, NR0B2, ABCB11, CYP2E1, FAS
